Gene lists read by software from the paper's tables and supplementary files (Rummagene). Names were converted to human gene symbols, whatever the organism studied; row order is not kept.

Genes (7): ANGPTL4 COL8A2 CX3CR1 ERBB2 GAPDH JUP TNFSF11
Column: BIOF-51-0.nxml--Gene

Paper: PMC11659921
